Paper: PMC7385397
Source: Rummagene, which extracts columns of genes from supplementary tables. Genes are given as human symbols even where the study used another organism, and not in the table's order.

Column: fpls-11-01071.nxml--Trial-Id
Caption: drought treatment (E), subpopulation (G), and their interaction (G×E) on normalized starch yield ( **Table 3**)  ANOVA on the effect of treatment (E), subpopulation (G), and the treatment x subpopulation interaction (E×G) on normalized tuber starch yield in pot, big-bag and field trialsB2P3B4P5B6P7F1F2F3F4F5F6F7F8
Genes (8): ATP5PF F2 F3 F5 F7 F8 PLEKHM1 SLC10A7
